Paper: PMC6258329
Source: Rummagene, which extracts columns of genes from supplementary tables. Genes are given as human symbols even where the study used another organism, and not in the table's order.

Column: nihms954911.nxml--Unnamed_0
Genes (21): AGTR1, ATP2A3, CACNA1G, CACNB2, HIF1A, HMOX1, KCNAB2, KCNMA1, KCNMB1, KCNS3, MYOCD, NOS3, PDE1A, PDE1B, PDE3B, PDE5A, PDGFB, PTGS1, PTGS2, ROCK1, VEGFA
